Paper: PMC9500061
Source: Rummagene, which extracts columns of genes from supplementary tables. Genes are given as human symbols even where the study used another organism, and not in the table's order.

Column: 41467_2022_31818_MOESM9_ESM.xlsx-Binding_sites-RBP
Caption: data, we required a minimum mean expression in RNA-seq data from B-ALL patients31 and NALM-**6**  Supplementary Data 6
Genes (106): A1CF, CELF1, CNOT4, DAZ3, DAZAP1, EIF4B, EIF4G2, ELAVL1, ENOX1, ESRP1, ESRP2, EWSR1, FUBP1, FUBP3, FXR2, HNRNPA2B1, HNRNPCL1, HNRNPD, HNRNPF, HNRNPH1, HNRNPH2, HNRNPH3, HNRNPK, HNRNPL, HNRNPU, IFIH1, IGF2BP1, IGF2BP2, IGF2BP3, ILF2, KHDRBS1, KHDRBS3, KHSRP, LIN28A, MBNL1, MSI1, NONO, NOVA1, NOVA2, NUDT21, NXF1, OAS1, PABPN1, PCBP1, PCBP2, PCBP4, PIWIL1, PPIE, PPRC1, PTBP1, PTBP2, PTBP3, PUF60, PUM1, RALYL, RBM15B, RBM23, RBM24, RBM25, RBM4, RBM4B, RBM5, RBM6, RBM8A, RBMS2, RBMS3, RBMX, RBMY1A1, RC3H1, RNASEL, SAMD4A, SF1, SFPQ, SNRPA, SRP14, SRP19, SRP54, SRP68, SRSF1, SRSF10, SRSF11, SRSF2, SRSF3, SRSF5, SRSF6, SRSF7, SRSF8, SRSF9, SSB, SUPV3L1, TAF15, TARDBP, TIA1, TIAL1, TRA2A, TRA2B, TRNAU1AP, XPO5, YBX1, YTHDC1, ZC3H10, ZCRB1, ZFP36, ZNF326, ZNF346, ZRANB2

Column: 41467_2022_31818_MOESM9_ESM.xlsx-DeepRiPe_mutations-RBP
Caption: data, we required a minimum mean expression in RNA-seq data from B-ALL patients31 and NALM-**6**  Supplementary Data 6
Genes (121): AATF, AGGF1, AGO1, AGO2, AGO3, AKAP1, AKAP8L, AQR, BCLAF1, BUD13, CAPRIN1, CDC40, CPSF1, CPSF3, CPSF4, CPSF6, CPSF7, CSTF2, CSTF2T, DDX24, DDX3X, DDX52, DDX55, DDX59, DDX6, DGCR8, DICER1, DKC1, DND1, DROSHA, EFTUD2, EIF3A, EIF3D, EIF3G, EIF3H, EIF4G2, ELAVL1, ELAVL2, ELAVL3, ELAVL4, EWSR1, FAM120A, FBL, FIP1L1, FKBP4, FUBP3, FUS, G3BP1, GEMIN5, GRSF1, GRWD1, GTF2F1, HLTF, HNRNPD, HNRNPK, HNRNPL, HNRNPM, IGF2BP1, IGF2BP2, IGF2BP3, ILF3, KHSRP, LARP4, LIN28A, LIN28B, LSM11, MATR3, MBNL1, METAP2, MOV10, NCBP2, NKRF, NOLC1, NONO, NOP56, NOP58, NUDT21, PABPC4, PABPN1, PCBP1, PCBP2, PPIG, PRPF4, PRPF8, PTBP1, PUM2, QKI, RBFOX2, RBM10, RBM15, RBM20, RBM22, RBPMS, RPS3, RTCB, SF3A3, SF3B4, SFPQ, SLTM, SMNDC1, SND1, SRRM4, SRSF1, SSB, SUGP2, TAF15, TARDBP, TIA1, TIAL1, TRA2A, U2AF1, U2AF2, UCHL5, UPF1, XPO5, XRN2, YBX3, ZC3H11A, ZC3H7B, ZFP36, ZNF622
